Paper: PMC12475091
Gene lists read by software from the paper's tables and supplementary files (Rummagene). Names were converted to human gene symbols, whatever the organism studied; row order is not kept.

Column: SJI-102-e70055-s001.docx-0-ID_Olink_ID_if_different
Genes (74): ADA, ARTN, AXIN1, CASP8, CCL11, CCL19, CCL20, CCL23, CCL25, CCL28, CCL3, CCL4, CD244, CD40, CD5, CD6, CD8A, CDCP1, CSF1, CST5, CX3CL1, CXCL1, CXCL10, CXCL11, CXCL5, CXCL6, CXCL8, CXCL9, DNER, FGF19, FGF21, FGF23, FGF5, GDNF, HGF, IL10, IL10RA, IL10RB, IL12B, IL13, IL15RA, IL17A, IL17C, IL18, IL18R1, IL1A, IL2, IL20, IL20RA, IL22RA1, IL24, IL2RB, IL33, IL4, IL5, IL6, IL7, LIF, LIFR, LTA, MMP1, MMP10, NRTN, OSM, SIRT2, SLAMF1, STAMBP, TGFA, TNF, TNFRSF11B, TNFRSF9, TNFSF14, TSLP, VEGFA

Column: SJI-102-e70055-s001.docx-1-Proteins
Genes (70): ADA, AXIN1, CASP8, CCL11, CCL13, CCL19, CCL2, CCL20, CCL23, CCL25, CCL28, CCL3, CCL4, CCL8, CD244, CD274, CD40, CD5, CD6, CD8A, CDCP1, CSF1, CST5, CX3CL1, CXCL1, CXCL10, CXCL11, CXCL5, CXCL6, CXCL8, CXCL9, DNER, EIF4EBP1, FGF19, FGF21, FGF23, FLT3LG, HGF, IL10, IL10RA, IL10RB, IL12B, IL15RA, IL17A, IL18, IL18R1, IL6, IL7, KITLG, LIFR, LTA, MMP1, MMP10, NTF3, OSM, PLAU, S100A12, SIRT2, STAMBP, SULT1A1, TGFA, TGFB1, TNF, TNFRSF11B, TNFRSF9, TNFSF10, TNFSF11, TNFSF12, TNFSF14, VEGFA
